Gene lists read by software from the paper's tables and supplementary files (Rummagene). Names were converted to human gene symbols, whatever the organism studied; row order is not kept.

Genes (19): AMBP ATRN ITIH2 APOA4 SERPINA6 ITIH1 CNGB3 SERPIND1 PROS1 GSN C1QC APOA2 CRISP3 BCHE AFM LCAT JAKMIP3 KNG1 PTPRJ
Column: ao1c01375.nxml--gene
Caption: SSEP group. The significantly dysregulated proteins are shown in Figure 1 and listed in **Table 2**  List of Proteins Dysregulated in All the SARS-CoV-2 Infected PatientsATRNKNG1APOA2C1QCAMBPLCATSERPIND1BCHEGSNAPOA4PROS1SERPINA6ITIH2ITIH1AFMCRISP3PTPRJJAKMIP3CNGB3

Paper: PMC8247781
